Paper: PMC12830168
Source: Rummagene, which extracts columns of genes from supplementary tables. Genes are given as human symbols even where the study used another organism, and not in the table's order.

Column: IJU-33-0.nxml-TABLE_4-Gene
Genes (15): APC ARID1A ATM CUL3 EP300 ERCC2 FGFR3 GNAS KDM6A KMT2C KMT2D PIK3CA RB1 TP53 TSC1

Column: IJU-33-0-s002.xlsx-TABLE_S2-Unnamed_4
Genes (71): AKT1 APC AR ARID1A ARID2 ATM BAP1 BRCA1 BRCA2 CCND1 CDK12 CDKN1A CDKN2A CERKL CHD1 CHEK2 CTNNB1 CUL3 EGFR ELOC EP300 ERBB3 ERCC2 FANCD2 FAT1 FBXW7 FGFR3 FOXA1 GNAS HRAS IDH1 KDM5C KDM6A KEAP1 KMT2C KMT2D KRAS MDM2 MED12 MET MLH1 MSH2 MTOR MYC NCOA2 NCOR1 NCOR2 NF2 NFE2L2 NKX3-1 NRAS PALB2 PBRM1 PIK3CA PIK3CB PIK3R1 PTEN RAD51B RAD51C RB1 RSPO2 SETD2 SMARCB1 SPOP STAG2 TP53 TSC1 TSC2 UTY VHL ZBTB16
